Source: Rummagene, which extracts columns of genes from supplementary tables. Genes are given as human symbols even where the study used another organism, and not in the table's order.

Genes (19): TAS2R38, MMP10, ABCA12, TAC1, OTOP3, ACAN, WNT2, GREM2, SFRP2, DPP10, DKK4, DLX5, RERGL, FEV, CHRDL1, TMIGD1, PHYHIPL, KBTBD12, CLCA4
Column: JCLA-35-e23961.nxml--Symbol
Caption: CRA and HPP (Figure 1B), 485 DEGs were identified, including 133 up‐regulated genes and 35**2**  The list of top 20 up‐regulated and down‐regulated differentially expressed genesDLX5MMP10TAC1ACANTAS2R38WNT2PHYHIPLDKK4DUSP27ABCA12SFRP2CHRDL1KBTBD12RERGLDPP10CLCA4GREM2TMIGD1FEVOTOP3

Paper: PMC8529141
